Paper: PMC11661007
Gene lists read by software from the paper's tables and supplementary files (Rummagene). Names were converted to human gene symbols, whatever the organism studied; row order is not kept.

Column: 12935_2024_3586_MOESM2_ESM.xlsx-Sheet1-Supplementary_Table_S1_Primers_sequences_in_qRT-PCR
Genes (10): AP2A1, CHMP4C, CYBRD1, FNIP1, GAPDH, GZMB, HGSNAT, NDUFC2, RAB34, UNC13D
